Paper: PMC12509132
Gene lists read by software from the paper's tables and supplementary files (Rummagene). Names were converted to human gene symbols, whatever the organism studied; row order is not kept.

Column: mmc2.xlsx-Table_S1-Unnamed_1
Genes (19): MYH7, ACTB, MYL11, TNNT1, MYL3, MYL4, MYH1, TNNC2, MYH4, ACTN4, ACTN3, TNNT3, MYH6, TPM2, TPM4, TNNI2, MYL1, MYH8, ACTA1

Column: mmc2.xlsx-Table_S2-Unnamed_1
Genes (13): MYL11, TNNC2, TNNT3, MYH7, ACTA1, ACTN4, MYL3, TNNI2, MYL4, MYH1, TPM2, MYH6, MYH4

Column: mmc2.xlsx-Table_S3-Unnamed_1
Genes (9): ACTN4, TNNT3, MYL11, MYH7, TPM2, TNNC2, MYH1, MYH4, MYL4
